Paper: PMC12232594
Gene lists read by software from the paper's tables and supplementary files (Rummagene). Names were converted to human gene symbols, whatever the organism studied; row order is not kept.

Column: IJC-157-964.nxml-TABLE_1-Gene_symbol_HGNC
Genes (22): ATM ATR BARD1 BRCA1 BRCA2 BRIP1 CDK12 CHEK1 CHEK2 FANCA FANCC FANCI FANCL NBN PALB2 PPP2R2A RAD50 RAD51 RAD51B RAD51C RAD51D RAD54L

Column: IJC-157-964.nxml-TABLE_2-Gene
Genes (18): ATM ATR BARD1 BRCA1 BRCA2 BRIP1 CDK12 CHEK1 CHEK2 FANCA FANCL NBN PALB2 PPP2R2A RAD50 RAD51 RAD51D RAD54L

Column: IJC-157-964-s002.xlsx-Tabelle1-Gene_I
Genes (19): ATM ATR BAP1 BARD1 BRCA1 BRCA2 BRIP1 CDK12 CHEK1 CHEK2 FANCA FANCL NBN PALB2 PPP2R2A RAD50 RAD51 RAD51D RAD54L

Column: IJC-157-964-s002.xlsx-Tabelle1-Gene_II
Genes (8): ATM BRCA1 BRCA2 CDK12 CHEK1 CHEK2 NBN RAD50
